Paper: PMC2844036
Source: Rummagene, which extracts columns of genes from supplementary tables. Genes are given as human symbols even where the study used another organism, and not in the table's order.

Column: 6605587x2.xls-Sheet1-Unnamed_2
Caption: Click here for additional data file
Genes (6): SLC22A16 CYP3A5 CYP2C19 CYP2C9 ABCB1 CYP2B6
